Paper: PMC7051979
Gene lists read by software from the paper's tables and supplementary files (Rummagene). Names were converted to human gene symbols, whatever the organism studied; row order is not kept.

Column: 41416_2019_662_MOESM10_ESM.xls-Sheet1-Table_S5_List_of_the_genes_used_for_the_generation_of_heatmaps
Caption: accumulation of PI(18:0/20:3) in cancer cells was tested by using hierarchical clustering (Supplementary Table **S5**)  Table S5
Genes (70): PIGH FABP7 EOMES TMED2 PEX11A PGRMC2 PNPLA4 PDCD1LG2 PLA2G2D ALG8 PDPK1 BRCA2 ECI2 PLA2G12A TBX21 ACADSB PIGB SREBF1 ACSM1 CIITA CD86 PGR ACOT4 ACOT11 PRLR CD4 CDIPT PEX5L SCD PIGQ CDS1 CD247 PIK3CD FYB1 PLCG1 CBLB MAPK1 GATA3 PIGT ECHS1 PEX6 ESR1 AR ELOVL5 FBXW7 SYK SKP2 ICAM1 ACACA HSD17B4 LCK PIGV ACAA1 ERBB4 ALG13 PIGX PRKCQ SLC27A2 PEX7 PEX19 ZAP70 ACSL4 CD274 TGFB2 CCNE1 PEX12 SCD5 NOTCH1 CD8A ECI1
